Paper: PMC9381754 (part 3 of 4)
Gene lists read by software from the paper's tables and supplementary files (Rummagene). Names were converted to human gene symbols, whatever the organism studied; row order is not kept.

Column: Table_2.xlsx-Cell_Type-MastCells-Gene
Caption: Click here for additional data file
Genes (1004): ABRACL ACAP2 ACBD3 ACER3 ACIN1 ACOT7 ACSL3 ACSL4 ACTB ACTN4 ACTR2 ACTR3 ADCYAP1 ADD1 ADGRE2 ADGRE5 ADH5 ADRB2 AFF4 AGPS AGTRAP AHNAK AHR AIP AKAP13 AKAP5 AKAP9 AKIP1 AKR1A1 AKR1B1 ALDH1A1 ALG13 ALOX5 ALOX5AP AMD1 ANKRD10 ANKRD12 ANKRD28 ANP32A ANP32E ANTXR2 ANXA1 ANXA11 ANXA5 ANXA6 AP1S2 AP1S3 AP2M1 AP3S1 APOBEC3C APOC1 ARCN1 ARF1 ARF6 ARFGAP3 ARHGAP15 ARHGAP18 ARHGAP25 ARHGDIA ARHGDIB ARHGEF12 ARHGEF6 ARID4A ARID4B ARL4C ARL6IP1 ARL6IP5 ARL8A ARMCX3 ARMH1 ARPC3 ARPC4 ARPC5 ARRB2 ASAH1 ASH1L ASRGL1 ATF4 ATG12 ATP1B1 ATP6AP1 ATP6V0A2 ATP6V0B ATP6V0E1 ATP6V1E1 ATP6V1F ATRX ATXN2L AZIN1 BACE2 BANF1 BASP1 BAX BAZ1B BAZ2B BCAP29 BCLAF1 BEX4 BHLHE40 BIRC3 BLOC1S6 BLVRA BMP2K BNIP2 BNIP3L BPTF BRD2 BST2 BTK C15orf61 C1orf162 C21orf91 C3AR1 C6orf62 C9orf78 CACYBP CALB2 CALM1 CALM2 CALM3 CALR CALU CAMLG CANX CAP1 CAPG CAPNS1 CAPZB CARD19 CAST CAVIN1 CAVIN2 CBFB CBX3 CCAR1 CCDC59 CCDC88A CCNDBP1 CCNG2 CCNH CCNI CD2AP CD33 CD37 CD4 CD44 CD46 CD52 CD53 CD63 CD69 CD74 CD82 CD83 CD84 CD99 CDC42EP3 CDC42SE2 CDC5L CDK11B CDK15 CDK2AP2 CDK4 CDKN2AIP CDV3 CELF2 CEP20 CEP350 CERT1 CFAP97 CGGBP1 CHD1 CHD2 CHD4 CHD9 CHLSN CHORDC1 CIAO2A CIB1 CIRBP CKLF CKS2 CLCN3 CLIC1 CLINT1 CLK1 CLTC CLU CMA1 CMPK1 CMTM3 CMTM6 CNIH1 CNN2 CNRIP1 COBLL1 COL13A1 COMMD4 COPB1 COPB2 COTL1 COX17 COX7A1 COXFA4 CPA3 CPEB4 CPM CPPED1 CRBN CREB3L2 CREM CRTAP CSF2RB CSNK1D CSRNP1 CST3 CST7 CTCF CTNNBL1 CTR9 CTSB CTSC CTSD CTSG CTTNBP2 CWF19L2 CXCL16 CYBA CYSTM1 DAD1 DAP DAZAP2 DCAF7 DDAH2 DDB1 DDIT3 DDIT4 DDOST DDX18 DDX24 DDX27 DDX39A DDX3X DDX42 DDX5 DDX6 DHRS7 DHX36 DHX9 DKC1 DLC1 DNAJA1 DNAJB1 DNAJB9 DNAJC1 DNAJC19 DNAJC3 DNAJC7 DNAJC8 DNAJC9 DOCK11 DOCK2 DPP4 DPP7 DUSP1 DUSP10 DUSP14 DUSP6 DYNC1H1 DYNLRB1 EFCAB14 EFHD2 EGR3 EHD1 EID1 EIF2AK1 EIF2S3 EIF4G3 EIF5 ELF1 ELF2 ELL2 EMC10 EMILIN2 EMP3 ENO2 ENPP3 EPB41L1 EPC1 ERLEC1 ESYT1 EVI2B EXOSC8 FADS2 FAM13B FBXL5 FBXO7 FCER1A FCER1G FDX1 FER FERMT2 FHL3 FKBP8 FLII FLOT1 FOS FOSB FOSL2 FOXP1 FRMD4B FTH1 FTL FUCA2 FUNDC2 FUS FXR1 FXYD5 FYRD1 G0S2 G3BP2 GADD45B GADD45G GATA1 GATA2 GATAD1 GCC2 GCSAML GGNBP2 GGTA1 GLRX GLUL GM2A GMFG GMPR GNAI2 GNAQ GNAS GNB1 GNG2 GNPTAB GNS GOLIM4 GOSR1 GPBP1 GPR183 GPR65 GPX1 GPX4 GRAP2 GRB2 GRK2 GTF2F1 GUSB H2AZ2 H3-3B H4C3 HAPSTR1 HAX1 HBS1L HCST HDC HDLBP HERPUD1 HEXB HEXIM1 HIF1A HLA-E HLTF HMGB1 HMGB2 HMGN1 HMGN2 HNRNPA2B1 HNRNPD HNRNPK HNRNPL HNRNPM HNRNPR HNRNPU HNRNPUL1 HOOK3 HP1BP3 HPGD HPGDS HS3ST1 HS6ST1 HSD17B11 HSD17B12 HSD17B4 HSP90AA1 HSP90AB1 HSP90B1 HSPA1A HSPA1B HSPA2 HSPA5 HSPA6 HSPA8 HSPA9 HSPD1 HSPE1 HSPH1 HTATSF1 IAH1 ID2 IDH3G IDS IFITM2 IK IKZF1 IL33R IL4R ILK ING1 ING2 IQGAP1 IQGAP2 IRS2 ISG15 IST1 ITGB1 ITGB1BP1 ITM2A ITM2C ITSN2 JMJD1C JMJD6 JOSD1 JUN JUND KAT6B KCNMA1 KCTD20 KDM5A KDM6B KIAA0040 KIF13B KIT KMT2C KMT2E KPNA2 KPNA4 KRT19 LACTB LAGE3 LAIR1 LAMTOR1 LAPTM4A LAPTM5 LASP1 LAT2 LAX1 LCP1 LCP2 LDHB LEO1 LEPROTL1 LGALS1 LGALS3 LGALS8 LIF LIMS1 LITAF LMO4 LPCAT2 LRRFIP1 LSM10 LSM2 LSM4 LSM8 LTC4S LYL1 LYN LYST M6PR MACF1 MACO1 MAF1 MAGED2 MANF MAOB MAP2K3 MAP3K1 MAP3K2 MAP4K4 MAPK1 MAPRE1 MAST4 MAT2B MAX MBD4 MBNL1 MBOAT7 MBP MCFD2 MCL1 MEIS2 MESD MIA3 MID1IP1 MIDN MIER1 MITF MKRN1 MLEC MLPH MOB1A MORC3 MORF4L1 MPG MPHOSPH8 MPP1 MRPL16 MRPL33 MS4A2 MSN MSRA MT-ATP6 MT-ATP8 MT-CO2 MT-CO3 MT-CYB MT-ND1 MT-ND2 MT-ND3 MT-ND4 MT-ND4L MT-ND5 MTDH MTPN MYADM MYB MYL12A MYLIP NAP1L1 NAP1L4 NASP NBDY NBN NCF4 NCKAP1L NCOA4 NCOR1 NDFIP1 NDRG2 NDUFA3 NDUFAF3 NDUFB1 NEMF NEU1 NHERF1 NHSL3 NIBAN2 NICOL1 NIPBL NME4 NMT2 NONO NOSIP NPC2 NR3C1 NR4A1 NR4A2 NR4A3 NSD3 NSMCE1 NT5C NTM NUB1 NUCB1 NUCB2 NUCKS1 NUFIP2 NUMA1 OAF OAZ1 OAZ2 OGA OSBPL8 OST4 OSTF1 P2RX1 P4HA1 PABPC4 PAFAH1B1 PAFAH1B2 PAG1 PAK1 PAK2 PARP1 PARP4 PARVB PBDC1 PBRM1 PBX1 PCBP1 PCBP2 PCM1 PCMT1 PDIA3 PDXDC1 PEBP1 PEPD PHACTR4 PHF20 PHF3 PHIP PHYH PIAS1 PIH1D1 PIK3CA PIK3R1 PJA2 PKIG PLAT PLAUR PLD3 PLEK PLEKHB2 PLEKHF2 PLGRKT PLIN2 PLPP1 PMP22 POLE3 POLR1F POLR2A POLR2B POLR2E POLR2G PPIB PPIG PPIL4 PPP1CC PPP1R10 PPP1R12A PPP1R15A PPP1R15B PPP1R18 PPP1R2 PPP2R5A PPP2R5C PPP2R5E PPP3CA PPP4R3A PPT1 PRDX1 PRDX6 PRKAR1A PRKCB PRKCSH PRMT2 PRNP PROCR PROS1 PRPF38A PRPF38B PRPF6 PRPF8 PRR13 PRRC2C PSAP PSMD1 PSME3IP1 PTAFR PTBP3 PTGS1 PTGS2 PTMA PTP4A2 PTPN1 PTPN6 PTPRC PTTG1 PTTG1IP PUM2 QKI RAB27B RAB32 RAB37 RAB8A RAC2 RAD21 RAE1 RALB RANBP2 RAP1A RAPGEF2 RARA RASGEF1B RASSF1 RASSF2 RASSF5 RBBP4 RBBP7 RBM22 RBM25 RBM39 RBM42 RBMX RDX REL RENBP REST RFC1 RGS1 RGS10 RGS13 RGS2 RHBDD2 RHEX RHOBTB3 RHOG RHOH RLF RNASEH2B RNASET2 RNF114 RNF130 RNF139 RNF145 RNF168 RNF5 RO60 ROCK1 RPA2 RPAIN RPL36AL RPN1 RPS19BP1 RPS27L RPS6KA5 RRAD RRBP1 RRP1B RSF1 RSRC1 RSU1 RTF2 RYBP S100A4 S100A6 SAMSN1 SARAF SAT1 SAT2 SCAF11 SCAMP2 SCFD1 SCNM1 SDCBP SDE2 SDF2L1 SEC11A SEC31A SEC61A1 SEC62 SEC63 SELENOK SENP6 SEPTIN11 SEPTIN7 SEPTIN9 SERINC1 SERINC3 SERPINB1 SERPINB6 SETD2 SF1 SF3A1 SF3B1 SF3B2 SFPQ SFT2D1 SGK1 SH3BGRL SH3BGRL3 SH3GLB1 SH3KBP1 SHOC2 SIGLEC6 SKAP1 SKAP2 SKIL SLBP SLC18A2 SLC25A36 SLC2A3 SLC2A6 SLC38A2 SLC3A2 SLC43A3 SLC44A1 SLC45A3 SLFN5 SLTM SMAP1 SMARCA2 SMARCA5 SMARCC2 SMC3 SMC4 SMCHD1 SMIM3 SMIM30 SMU1 SMYD3 SNAP23 SNX17 SNX2 SNX5 SON SOX4 SPAG9 SPART SPATS2L SPCS1 SPCS3 SPECC1 SPI1 SPTBN1 SPTY2D1 SQSTM1 SRGN SRP14 SRPRA SRRM1 SRRM2 SRSF3 SSR2 SSR3 SSR4 ST13 ST8SIA1 STAG2 STING1 STK17B STK4 STMN1 STMP1 STT3B STX10 STX3 STXBP2 STXBP3 STXBP5 SUB1 SUPT16H SUPT20H SUPT4H1 SUPT5H SVIP SVOPL SWAP70 SYAP1 SYF2 SYTL2 SYTL3 TACC1 TAF7 TAGLN2 TANK TAOK3 TAPBP TARS1 TBCB TCEAL3 TCEAL8 TCF25 TDRD3 TENT5A TERF2IP TESC TESPA1 TGFB1 TGIF2 TGOLN2 THOC2 THRAP3 THUMPD1 THYN1 TIMP1 TIMP3 TLN1 TM9SF2 TMED5 TMEM14C TMEM150C TMEM154 TMEM160 TMEM176A TMEM176B TMEM219 TMEM230 TMEM258 TMEM273 TMF1 TMOD1 TMOD3 TMPO TMSB10 TMSB4X TMX4 TNFSF10 TNIK TNRC6B TOB2 TOP2B TOR1AIP1 TP53BP2 TPM3 TPP1 TPSAB1 TPSB2 TPSD1 TPST2 TRA2B TRAM1 TRAPPC1 TRIM24 TRIM8 TRIP11 TRIP12 TRIR TRMT112 TSC22D3 TSNAX TSPAN4 TSPYL2 TSR2 TTC1 TUBA1A TUBA1B TUBB TUT4 TXNDC12 TXNIP TXNRD1 TYROBP U2SURP UBAP2L UBB UBE2D2 UBE2L6 UBE2S UBE3A UBLCP1 UBTF UCHL5 UFM1 UGP2 UPF2 UQCC5 USF2 USP10 USP16 USP47 USP48 USP53 USP8 VAMP8 VAT1 VCF2 VEGFA VIM VMA21 VMA22 VPS13C VPS28 VPS37B VPS41 VSIR VWA5A WAC WBP11 WBP2 WDR1 WDR45B WIPF1 XBP1 XIAP XPO1 YARS1 YBX1 YME1L1 YTHDC1 YY1 ZBTB1 ZBTB38 ZBTB7A ZC3H13 ZC3HAV1 ZCCHC10 ZCCHC17 ZEB2 ZFAND1 ZFAND2A ZFAND6 ZFP36L2 ZFR ZMYND8 ZNF331 ZNF638

Column: Table_2.xlsx-Cell_Type-MPs-Gene
Caption: Click here for additional data file
Genes (1862): A2M AAK1 ABCA1 ABHD12 ABI3 ABR ABRACL ACAA1 ACADM ACAP2 ACAT2 ACBD5 ACER3 ACIN1 ACOT9 ACP5 ACSL3 ACSL4 ACTB ACTR2 ACTR3 ADA2 ADAM10 ADAM28 ADAM8 ADAM9 ADAP2 ADAR ADCY7 ADGRE5 ADISSP ADPGK AFF1 AFF4 AHR AIF1 AIG1 AIP AKAP11 AKAP13 AKAP17A AKAP9 AKIP1 AKIRIN2 AKR1A1 AKR1B1 ALCAM ALDH2 ALG13 ALG5 ALOX15 ALOX5 ALOX5AP AMD1 AMZ2 ANKRD10 ANKRD11 ANKRD12 ANKRD44 ANP32A ANP32E ANXA11 ANXA5 ANXA6 AOAH AP1B1 AP1S2 AP2A2 AP2M1 AP2S1 AP3B1 APBB1IP APEX1 APH1A APLP2 APMAP APOBEC3C APOBR APOC1 APPL1 ARF3 ARF6 ARFGAP3 ARGLU1 ARHGAP10 ARHGAP15 ARHGAP18 ARHGAP30 ARHGAP4 ARHGAP45 ARHGAP5 ARHGAP9 ARHGDIA ARHGDIB ARHGEF1 ARHGEF6 ARID1A ARID4A ARID4B ARIH1 ARIH2 ARL14EP ARL4A ARL4C ARL5A ARL5B ARL6IP1 ARL6IP5 ARL8A ARMCX3 ARPC1B ARPC2 ARPC3 ARPC4 ARPC5 ARPIN ARRB2 ARRDC1 ARRDC3 ASAH1 ASAP1 ATF4 ATF5 ATF6 ATF7IP ATG3 ATM ATP1B1 ATP2B1 ATP2C1 ATP5F1E ATP5MG ATP6AP1 ATP6AP2 ATP6V0B ATP6V0D1 ATP6V0E1 ATP6V1A ATP6V1B2 ATP6V1F ATP6V1H ATRX ATXN2L AUP1 AVPI1 AXL AZIN1 B2M B3GNT5 B4GALT1 BABAM1 BACH1 BASP1 BAX BAZ1A BAZ1B BAZ2B BBX BCKDK BCL2A1 BCL2L11 BCL6 BCLAF1 BDP1 BEST1 BEX4 BHLHE40 BID BIN1 BIN2 BIRC2 BIRC3 BLNK BLOC1S1 BLOC1S6 BLTP1 BLTP2 BLVRA BLVRB BMP2K BNIP2 BNIP3L BOD1L1 BPTF BRD2 BRD4 BRI3 BROX BRWD1 BST2 BTAF1 BTK BTN2A2 C1QA C1QB C1QC C1orf162 C1orf52 C1orf54 C3 C3AR1 C5AR1 C6orf62 C9orf72 CAB39 CACUL1 CACYBP CALM2 CALM3 CALR CAMK1 CAMK1D CAMK2G CANX CAP1 CAPG CAPN2 CAPNS1 CAPZA1 CAPZA2 CAPZB CARD16 CARD19 CARD8 CASP1 CASP4 CAT CBX1 CBX3 CCAR1 CCDC107 CCDC112 CCDC50 CCDC82 CCDC88A CCDC91 CCL3 CCL3L1 CCL4 CCL4L2 CCND2 CCND3 CCNG2 CCNH CCNI CCNL1 CCNY CCR5 CCR7 CCRL2 CD14 CD163 CD164 CD1A CD1B CD1C CD1E CD200R1 CD300A CD302 CD33 CD37 CD4 CD40 CD46 CD47 CD48 CD52 CD53 CD58 CD63 CD68 CD69 CD74 CD83 CD84 CD86 CD93 CD99 CDC27 CDC37 CDC40 CDC42 CDC42EP3 CDC42SE1 CDC42SE2 CDC50A CDC5L CDC73 CDK11B CDK12 CDK2AP2 CDKN1B CDV3 CELF2 CENPC CEP170 CEP350 CEP63 CERS2 CFD CFL1 CFLAR CFP CHCHD10 CHCHD3 CHCHD7 CHD1 CHD2 CHD4 CHD6 CHD8 CHD9 CHLSN CHMP1B CHORDC1 CHP1 CIAO1 CIAO2A CIB1 CIITA CIRSR CISD2 CISD3 CITED2 CKAP2 CKLF CKS2 CLEC10A CLEC5A CLEC7A CLIC1 CLIC2 CLINT1 CLK1 CLN8 CLNS1A CLTC CMC1 CMTM3 CMTM6 CMTM7 CNDP2 CNN2 CNOT1 CNOT8 CNPPD1 CNPY3 CNRIP1 CNTRL COA1 COLGALT1 COMMD2 COMMD6 COMMD8 COMMD9 COPA COPB1 COPE CORO1A CORO1B CORO1C COTL1 COX17 COXFA4L3 CPEB4 CPED1 CPM CPNE1 CPPED1 CPQ CPVL CREB1 CREB5 CREBBP CREBL2 CREBRF CREG1 CREM CRTAP CRYL1 CSF1R CSF2RA CSF2RB CSF3R CSGALNACT2 CSK CSNK1D CSRNP1 CST3 CST7 CSTB CTBP2 CTBS CTDNEP1 CTNNB1 CTNNBL1 CTSA CTSB CTSC CTSD CTSH CTSL CTSS CTSZ CTTNBP2NL CUEDC2 CUL1 CUL5 CUX1 CWF19L2 CX3CR1 CXCL12 CXCL16 CXCL2 CXCL3 CXCL8 CXCR4 CYB5R4 CYBA CYBB CYBC1 CYFIP1 CYP2S1 CYRIA CYRIB CYTH1 CYTH4 CYTIP DAB2 DAP DAP3 DAPP1 DAZAP2 DBNL DCAF7 DCK DCP1A DCP2 DDAH2 DDIT3 DDOST DDX17 DDX18 DDX24 DDX27 DDX39A DDX3X DDX42 DDX46 DDX5 DDX6 DEDD2 DEK DELE1 DENND1B DENR DEPTOR DERA DERL1 DERL2 DHRS7 DHRS9 DHX36 DHX8 DHX9 DIAPH1 DICER1 DIPK2A DNAAF9 DNAJA1 DNAJB11 DNAJB14 DNAJB9 DNAJC1 DNAJC10 DNAJC15 DNAJC2 DNAJC3 DNAJC4 DNAJC7 DNASE2 DNM1L DNM2 DNMT1 DNTTIP2 DOCK10 DOCK11 DOCK2 DOCK4 DOCK8 DOK2 DPP7 DPYD DPYSL2 DRAM2 DSE DUSP1 DUSP10 DUSP2 DUSP23 DUSP3 DUSP5 DUSP6 DYNC1H1 DYNLL2 ECHDC1 EDEM1 EEA1 EFCAB14 EFHD2 EFR3A EGR2 EHBP1L1 EHD4 EID1 EIF2AK2 EIF2AK4 EIF4A3 EIF4E EIF4EBP1 EIF5 ELF1 ELF2 ELMO1 ELOVL1 ELOVL5 ELP5 EMB EMC10 EMILIN2 EML4 EMP3 ENG ENTPD1 ENY2 EP300 EPB41L2 EPB41L3 EPC1 EPS15 EPS8 EPSTI1 ERBIN ERCC1 ERICH1 ERN1 ERO1B ERP29 ERP44 ESYT2 ETHE1 ETV3 ETV6 EVI2A EVI2B EVI5 EVL EWSR1 EXOC1 F13A1 FAM111A FAM120A FAM13B FAM204A FAM50A FBP1 FBXL5 FBXO11 FBXO7 FBXO9 FBXW2 FCER1A FCER1G FCGR1A FCGR2A FCGR2B FCGR2C FCGR3A FCGRT FCHO2 FCHSD2 FERMT3 FEZ2 FGFR1OP2 FGL2 FGR FHL3 FIBP FILIP1L FIP1L1 FKBP15 FKBP1A FKBP5 FLII FLNA FLOT1 FLOT2 FMNL1 FMNL2 FNBP1 FNBP4 FNDC3A FNIP2 FOLR2 FOS FOSL2 FOXN2 FOXN3 FOXO3 FOXP1 FPR1 FPR3 FRG1 FRMD4B FTH1 FTL FUCA1 FUCA2 FUOM FUS FXYD5 FYB1 FYRD1 G0S2 G3BP2 GAA GABARAPL1 GABARAPL2 GADD45B GADD45G GAPT GAS6 GATAD1 GCA GCC2 GDE1 GDI1 GDI2 GEM GGTA1 GIMAP4 GIMAP7 GIT2 GLA GLB1 GLG1 GLIPR1 GLIPR2 GLRX GLS GLUL GM2A GMFG GNA13 GNA15 GNAI2 GNAQ GNAS GNB1 GNB4 GNG2 GNG5 GNPDA1 GNPTAB GNPTG GNS GOLGB1 GOLIM4 GOLM2 GPAT3 GPBP1 GPCPD1 GPN3 GPR108 GPR155 GPR183 GPR34 GPR65 GPRIN3 GPSM3 GPX1 GPX3 GPX4 GRB2 GRINA GRK2 GRN GRSF1 GSAP GSN GSTK1 GSTO1 GTF2A2 GTF2B GTF2F1 GTF3A GUSB GYPC GZF1 H1-4 H2AZ1 H2AZ2 H3-3A HACD2 HACD4 HADHA HAPSTR1 HAVCR2 HAX1 HCK HCLS1 HCST HDAC3 HDAC9 HECA HERPUD1 HEXA HEXB HHEX HIF1A HIGD2A HLA-A HLA-B HLA-C HLA-DMA HLA-DMB HLA-DOA HLA-DPA1 HLA-DPB1 HLA-DQA1 HLA-DQA2 HLA-DQB1 HLA-DQB2 HLA-DRA HLA-DRB1 HLA-DRB5 HLA-E HLA-F HM13 HMGB1 HMGB2 HMGN1 HMGN2 HMGN3 HMOX1 HNMT HNRNPA2B1 HNRNPA3 HNRNPD HNRNPDL HNRNPH1 HNRNPU HNRNPUL1 HOOK3 HPGDS HPRT1 HPS1 HPS5 HSD17B11 HSD17B12 HSP90AA1 HSP90B1 HSPA1A HSPA1B HSPA5 HSPA6 HSPA8 HSPD1 HSPE1 HSPH1 HVCN1 IAH1 IBTK ICAM1 ID2 IDH1 IDS IER3 IER5 IFI16 IFI30 IFI35 IFI6 IFIT2 IFITM2 IFITM3 IFNAR1 IFNGR1 IFNGR2 IFT20 IGF1 IGSF6 IK IKBIP IKZF1 IL10RA IL13RA1 IL16 IL1B IL1R1 IL1R2 IL2RG IL4I1 IL6R IL6ST ILF3 ILK IMMT IMPACT INIP INPP5D INSIG1 IQGAP1 IQGAP2 IRAG2 IRF2 IRF2BP2 IRF8 ISCU ISG15 ISG20L2 ITGA4 ITGAM ITGAX ITGB1 ITGB2 ITM2C ITPR2 ITPRIPL2 ITSN1 ITSN2 IVNS1ABP IWS1 JAK1 JAK2 JAML JARID2 JKAMP JMJD1C JMJD6 JOSD1 JUNB KATNBL1 KBTBD8 KCNK6 KCTD12 KCTD20 KDM2A KDM5A KDM6B KDM7A KIAA0930 KIDINS220 KIF2A KIN KLF2 KLHDC3 KMT2A KMT2C KMT2E KPNA2 KPNA4 KPNB1 KXD1 KYNU LACTB LAGE3 LAIR1 LAMTOR1 LAMTOR2 LAP3 LAPTM5 LARP7 LARS1 LASP1 LAT2 LBR LCP1 LCP2 LDHB LEPROTL1 LGALS1 LGALS2 LGALS8 LGALS9 LGMN LILRB2 LILRB4 LIMD2 LIMK1 LIMS1 LIPA LITAF LMBRD1 LMO2 LPAR6 LPCAT2 LPP LPXN LRIF1 LRMDA LRP1 LRPAP1 LRRC25 LRRFIP1 LSM10 LSM4 LSM6 LSP1 LST1 LTA4H LTAP1 LTB LTC4S LUC7L LUC7L3 LUZP1 LY6E LY86 LY96 LYN LYST LYZ M6PR MACROH2A1 MAD2L2 MAF MAF1 MAFB MALT1 MAN1A1 MANBA MAP1LC3B MAP2K1 MAP2K3 MAP3K2 MAP3K5 MAP3K8 MAPKAP1 MAPRE1 MAPRE2 MARCKS MARK3 MAT2A MAT2B MAX MBD4 MBNL1 MBP MCL1 MCRIP1 MCTP1 MCUB MDM4 ME1 ME2 MED13 MED13L MEF2A MEF2C MEF2D MERTK MESD METRNL METTL21A MFSD1 MGAT1 MGAT4A MIA2 MIA3 MICAL1 MID1IP1 MIER1 MIF4GD MILR1 MIS18BP1 MKNK1 MKRN1 MLEC MLX MMP14 MMP9 MNDA MOB1A MOB3A MORF4L1 MPDU1 MPEG1 MPHOSPH8 MPP1 MPPE1 MPV17 MRC1 MRPL16 MRPS5 MS4A4A MS4A6A MS4A7 MSL3 MSN MSR1 MT-ATP6 MT-ATP8 MT-CO1 MT-CO2 MT-ND1 MT-ND2 MT-ND3 MT-ND4 MT-ND4L MT-ND5 MTCH1 MTDH MTF2 MTHFD2 MTIF3 MTMR14 MTPN MTSS1 MUS81 MX1 MXD1 MXD4 MYADM MYD88 MYDGF MYL12A MYLIP MYO1F MYO5A MYO9B N4BP1 N4BP2L1 NAAA NABP1 NAF1 NAGA NAGK NAMPT NANS NAP1L1 NARS1 NBDY NBN NCF2 NCF4 NCKAP1L NCOA3 NCOA4 NCOR1 NCOR2 NCSTN NDFIP1 NDRG2 NDUFA3 NECAP2 NEMF NEU1 NFKB1 NFKBID NFKBIE NFYC NGLY1 NIBAN1 NICOL1 NIN NINJ1 NIPBL NIPSNAP2 NKAP NKRF NKTR NLRP1 NLRP3 NME4 NMI NOAZFP NOL8 NOPCHAP1 NPC2 NPL NQO2 NR1H2 NR3C1 NR4A2 NR4A3 NRBF2 NRDC NRIP1 NRP1 NRP2 NRROS NSD3 NSL1 NSMAF NSUN6 NT5C NTAN1 NUB1 NUBP1 NUCB1 NUCKS1 NUDT1 NUDT16 NUDT3 NUFIP2 NUMA1 NUMB NUP214 NUP62 OAZ1 OAZ2 OFD1 OGFRL1 OLFML3 OLR1 OPN3 ORMDL1 OS9 OSBPL11 OSBPL3 OSBPL8 OSGEP OSTF1 OTUD1 OTULINL OXA1L OXSR1 P2RX7 P2RY13 P2RY14 P4HA1 PABPC1 PABPC4 PACSIN2 PAF1 PAFAH1B2 PAK1 PAK2 PARK7 PARL PARP1 PARP14 PARP4 PARP8 PARVB PARVG PBRM1 PCBD1 PCBP1 PCBP2 PCGF5 PCM1 PDCD6IP PDE4A PDE4B PDIA3 PDIA4 PDIA6 PDK4 PDS5A PDXK PEA15 PECAM1 PEPD PFDN5 PFKFB3 PFKL PFN1 PGD PGK1 PGLS PHACTR1 PHACTR4 PHF11 PHF20 PHF20L1 PHF3 PHIP PIAS1 PICALM PID1 PIGP PIGT PIK3AP1 PIK3C2A PIK3R1 PILRA PIP4P1 PJA2 PKIB PKN2 PLAAT3 PLAU PLAUR PLBD1 PLCB2 PLD3 PLD4 PLEC PLEK PLEKHA2 PLEKHB2 PLEKHF2 PLEKHO1 PLPBP PLSCR1 PLTP PLXDC2 PLXNB2 PLXNC1 PLXND1 PMP22 PNISR PNN PNRC1 POLE3 POLK POLR1F POLR2B POLR2E POLR3GL PON2 POU2F2 PPCS PPHLN1 PPIB PPID PPIF PPIG PPIL3 PPIL4 PPIP5K2 PPP1CA PPP1R10 PPP1R12A PPP1R15A PPP1R15B PPP1R18 PPP1R2 PPP2R3C PPP4R3A PPT1 PRCP PRDM1 PRDX3 PREX1 PRKACB PRKAR1A PRKCD PRKCSH PRKDC PRMT2 PRP4K PRPF38B PRPF4 PRPF40A PRPF8 PRR13 PRRC2C PSAP PSEN1 PSENEN PSIP1 PSMB4 PSMB9 PSME1 PSME2 PSME3IP1 PSMF1 PTAFR PTBP3 PTDSS1 PTEN PTGER4 PTGS1 PTGS2 PTP4A2 PTPN1 PTPN12 PTPN18 PTPN2 PTPN6 PTPRC PTPRE PTTG1 PTTG1IP PURB PXDC1 PYCARD PYCR2 QKI QPCT R3HDM2 RAB11FIP1 RAB21 RAB31 RAB32 RAB34 RAB5C RAB7A RAB8A RAB8B RABEP1 RABGGTB RAC2 RAD21 RALB RALY RANBP2 RAP1A RAP1B RAP2A RAP2B RAPGEF1 RARA RASGEF1B RASSF2 RASSF4 RASSF5 RB1 RBBP4 RBCK1 RBL2 RBM17 RBM22 RBM25 RBM26 RBM3 RBM39 RBM5 RBM6 RBMX RBPJ RC3H1 RCBTB2 RCC2 RCSD1 RDX RECQL REL RESF1 REST REV3L REX1BD RGCC RGS1 RGS10 RGS18 RGS19 RGS2 RHOA RHOC RHOF RHOG RHOQ RILPL2 RIN3 RIPK2 RIT1 RLF RNASE1 RNASE6 RNASEH2B RNASET2 RNF114 RNF115 RNF13 RNF130 RNF138 RNF139 RNF145 RNF149 RNF166 RNF168 RNF213 RNF4 RNF44 RNF5 RNMT RNPC3 RNPEP ROCK1 RP2 RPA2 RPAP3 RPN1 RPN2 RPP30 RPS19BP1 RPS6KA3 RRBP1 RSBN1L RSF1 RSRC1 RSU1 RTF2 RTN1 RUFY1 RUNX1 RUNX3 S100A10 S100A4 S100A6 S100B SAFB2 SAMHD1 SAMSN1 SARAF SAT1 SAT2 SBNO1 SCAF11 SCAMP2 SCFD1 SCNM1 SCPEP1 SDC2 SDCBP SDCCAG8 SDE2 SDF2L1 SDS SEC11A SEC14L1 SEC62 SEC63 SEL1L SELENOF SELENOK SELENOP SELENOT SELPLG SENP6 SEPHS2 SEPTIN11 SEPTIN6 SEPTIN9 SERINC1 SERP1 SERPINA1 SERPINB1 SERPINB6 SERPINB9 SERPINF1 SERPING1 SESN3 SETD2 SETD3 SETDB2 SETX SF1 SF3A3 SF3B1 SFPQ SFSWAP SFT2D1 SFT2D2 SGK1 SGK3 SH2B3 SH3BGRL SH3BGRL3 SH3BP5 SH3KBP1 SHKBP1 SHOC2 SHTN1 SIAH1 SIAH2 SIRPA SIRT1 SKAP2 SKIL SLA SLAMF8 SLC15A3 SLC1A3 SLC1A5 SLC20A1 SLC25A19 SLC25A24 SLC25A36 SLC2A3 SLC31A2 SLC35B1 SLC38A1 SLC39A10 SLC3A2 SLC40A1 SLC43A2 SLC43A3 SLC4A7 SLC50A1 SLC66A3 SLC7A7 SLC8A1 SLCO2B1 SLF2 SLFN11 SLTM SLU7 SMAP2 SMARCA2 SMARCA5 SMARCC2 SMC1A SMC4 SMC5 SMCHD1 SMCO4 SMIM10L1 SMIM20 SMIM30 SMNDC1 SMS SNAI1 SNAP23 SNAP29 SNN SNRNP200 SNRNP70 SNX10 SNX17 SNX2 SNX29 SNX3 SNX5 SNX6 SNX8 SNX9 SOAT1 SON SORL1 SOX4 SP100 SP110 SP140L SP3 SPAG9 SPATS2L SPCS3 SPECC1 SPEN SPG21 SPI1 SPOP SPOPL SPPL2A SPRED1 SPTLC2 SQOR SRA1 SRFBP1 SRGN SRRM1 SRRM2 SRSF11 SRSF3 SRSF7 SSR1 SSR2 SSR3 ST3GAL6 ST6GAL1 ST8SIA4 STAB1 STAG1 STAG2 STARD3NL STARD7 STAT1 STAT6 STING1 STK10 STK17B STK38L STK4 STMN1 STX11 STX4 STX6 STX7 STX8 STXBP2 STXBP3 SUGP2 SUMO3 SUPT4H1 SUPT5H SUPT6H SURF1 SUZ12 SVBP SWAP70 SYAP1 SYK SYNGR2 SYNRG TAB2 TACC1 TAGAP TALDO1 TANK TAOK1 TAOK3 TAPBP TBC1D1 TBC1D22A TBC1D5 TBC1D9 TBCB TBL1X TBXAS1 TCEAL3 TCEAL8 TCERG1 TCF12 TCF25 TCF4 TENT2 TENT5A TES TET2 TEX264 TFEC TFRC TGFB1 TGFBI TGFBR2 TGIF1 TGIF2 TGOLN2 THAP2 THEMIS2 THOC2 THRAP3 THYN1 TIA1 TIAL1 TIGAR TIMM17A TIMP1 TIMP2 TKT TLN1 TLR1 TLR2 TLR4 TLR7 TM6SF1 TM9SF2 TMBIM4 TMBIM6 TMED5 TMED7 TMED9 TMEM109 TMEM123 TMEM14B TMEM14C TMEM176A TMEM176B TMEM219 TMEM230 TMEM243 TMEM248 TMEM273 TMEM60 TMEM70 TMEM9B TMF1 TMPO TMSB10 TMSB4X TMT1A TMX1 TMX4 TNF TNFAIP2 TNFAIP8 TNFRSF14 TNFRSF1B TNFSF12 TNFSF13B TNIP1 TNKS2 TNRC6B TOB2 TOP1 TOP2B TOPORS TOR1AIP1 TOR3A TP53BP2 TPM3 TPMT TPP1 TPP2 TPR TPRA1 TPST2 TRA2A TRA2B TRAF1 TRAM1 TRAPPC1 TREM2 TRIB1 TRIM22 TRIM38 TRIM44 TRIM8 TRIP10 TRIP12 TRMT1 TRMT6 TSC22D2 TSC22D3 TSPAN33 TSPAN4 TSPYL2 TTC17 TTC3 TUBA1A TUBA1B TUBB TUBGCP2 TWF2 TXNDC12 TXNIP TXNRD1 TYMP TYROBP U2SURP UBA52 UBAC2 UBAP2L UBC UBE2A UBE2D1 UBE2D3 UBE2E1 UBE2E2 UBE2F UBE2G2 UBE2J1 UBE2L3 UBE2L6 UBE2Q2 UBE2R2 UBE2S UBE4A UBL3 UBL7 UBXN1 UCP2 UFL1 UGP2 UNC119 UNC93B1 UPF2 UPP1 UROD USF2 USP10 USP12 USP15 USP3 USP33 USP34 USP36 USP48 USP53 USP8 USP9X USPL1 UTP6 UTRN UVRAG VAMP3 VAMP8 VASH1 VASP VEGFA VEZF1 VIM VMA21 VMO1 VOPP1 VPS13C VPS29 VPS35 VSIG4 VSIR WAC WAPL WARS1 WAS WASF2 WASHC3 WASHC4 WDFY4 WDR1 WDR26 WDR45B WIPF1 WLS WSB1 WWP1 XAF1 XIAP XPA XPO1 XRN1 XRN2 YBX1 YIF1B YME1L1 YPEL5 YTHDC1 YTHDC2 YTHDF3 YWHAB YWHAH ZBED11 ZBTB1 ZBTB38 ZC3H13 ZC3H7A ZC3HAV1 ZCCHC10 ZEB2 ZFAND2A ZFAND5 ZFAND6 ZFC3H1 ZFHX3 ZFP36L2 ZFR ZFYVE16 ZMIZ1 ZMYM2 ZMYND8 ZNF106 ZNF148 ZNF217 ZNF22 ZNF267 ZNF326 ZNF331 ZNF385A ZNF622 ZNF638 ZNF644 ZNF800 ZRANB2 ZRSR2 ZSWIM6 ZSWIM7 ZYX

Column: Table_2.xlsx-Cell_Type-MuralCells-Gene
Caption: Click here for additional data file
Genes (1562): A2M A4GALT AAMDC ABCC9 ABHD2 ACAP2 ACAT1 ACIN1 ACKR3 ACTA2 ACTB ACTG2 ACTN1 ACTN4 ACTR10 ACTR2 ADAMTS1 ADCY3 ADD1 ADGRA2 ADGRF5 ADH5 ADI1 ADIRF ADISSP ADRA2A AEBP1 AHCYL1 AHR AIG1 AIP AK3 AKAP1 AKAP12 AKAP13 AKR7A2 ALKBH7 AMOTL1 ANAPC11 ANAPC13 ANAPC16 ANAPC5 ANGPT1 ANGPT2 ANKRD10 ANKRD29 ANO1 ANO6 ANP32A ANTXR1 ANXA11 ANXA5 ANXA6 AOC3 AOPEP AP2M1 AP3S1 APCDD1 APEX1 APLP2 APOBEC3C APOE APOLD1 APP APPL1 ARCN1 ARF1 ARFGAP3 ARHGAP1 ARHGAP10 ARHGAP15 ARHGAP17 ARHGAP29 ARHGAP42 ARHGAP6 ARHGDIB ARHGEF12 ARHGEF17 ARHGEF25 ARHGEF7 ARID4B ARID5A ARID5B ARL1 ARL16 ARL2 ARL2BP ARL3 ARL6IP5 ARLN ARMCX3 ARPC1A ARPC4 ARPC5 ASAH1 ASAP1 ASH1L ASPH ASPN ATF4 ATL3 ATOX1 ATP1B2 ATP2A2 ATP2B4 ATP5F1B ATP5F1C ATP5F1D ATP5MC2 ATP5MC3 ATP5ME ATP5MG ATP5MK ATP5PF ATP5PO ATP6AP2 ATP6V0E1 ATRAID ATRX ATXN7L3B AVPR1A AXL B2M B3GNT2 BABAM1 BACE1 BAD BANF1 BAX BAZ1B BBLN BBX BCAM BCAP29 BCL7C BDP1 BEX3 BGN BLOC1S1 BLOC1S6 BMPR2 BNIP3L BOLA3 BORCS7 BPTF BRK1 BRWD1 BSG BST2 C11orf58 C11orf96 C12orf57 C19orf53 C1QTNF1 C1QTNF2 C1R C1S C1orf122 C1orf198 C1orf54 C22orf39 C5orf15 C5orf24 C8orf33 CADM1 CALCOCO2 CALD1 CALHM2 CALM1 CALM2 CALM3 CALR CALU CAMK2G CAMK2N1 CAMLG CAMTA1 CANX CAP1 CAP2 CAPN2 CAPNS1 CAPZA2 CAPZB CARD19 CASQ2 CAT CAV1 CAV2 CAVIN1 CAVIN2 CAVIN3 CBX1 CBX3 CBX5 CBX6 CCDC102B CCDC107 CCDC124 CCDC3 CCDC50 CCDC80 CCDC82 CCL2 CCN1 CCN2 CCNI CCSER2 CCT7 CD151 CD164 CD248 CD302 CD46 CD59 CD63 CD81 CD99 CDC50A CDC5L CDC73 CDH6 CDIPT CDK11B CDK2AP2 CDK4 CDKN1B CEBPZOS CENPX CEP350 CETN2 CFAP36 CFAP97 CFDP1 CFH CFL1 CFL2 CGGBP1 CHCHD10 CHCHD2 CHCHD3 CHD4 CHD9 CHLSN CHMP5 CHN1 CHURC1 CIAO2B CIB1 CIRBP CIRSR CISD3 CLEC11A CLIC4 CLMN CLPP CLTC CLU CMTM3 CNBP CNN1 CNN2 CNN3 CNP CNPY2 CNRIP1 COA3 COA5 COBLL1 COL12A1 COL14A1 COL18A1 COL1A1 COL1A2 COL3A1 COL4A1 COL4A2 COL5A1 COL5A2 COL5A3 COL6A1 COL6A2 COL6A3 COMMD2 COMMD4 COMMD6 COMMD7 COPB2 COPRS COPS4 COPS6 COPS7A COPS8 COPZ2 COX14 COX17 COX20 COX4I2 COX5B COX6A1 COX6B1 COX6C COX7A1 COX7A2 COX7B COXFA4 COXFA4L2 CPE CPM CPNE1 CPQ CRBN CREB1 CRIM1 CRIP2 CRISPLD2 CRTAP CRYAB CSNK2A1 CSRP1 CSRP2 CST3 CTBP2 CTCF CTDSP1 CTDSP2 CTDSPL CTNNA1 CTNNB1 CTNNBL1 CTSA CTSB CTSC CTSF CTSK CTSL CTSO CTSZ CTTN CUEDC2 CUL5 CUTA CWC15 CWF19L2 CXCL12 CXCL2 CXXC5 CYB5R3 CYBA CYBRD1 CYGB CYSTM1 CYTH3 CZIB DAAM2 DAB2 DAD1 DAP DAZAP2 DCAF7 DCTD DCTN2 DCTN6 DDAH2 DDIT3 DDOST DDR2 DDX1 DDX18 DDX42 DDX46 DDX50 DDX6 DEK DENND2B DEPP1 DGUOK DHRS7 DHX36 DHX9 DIMT1 DKK3 DLC1 DMAC1 DMD DNAJB4 DNAJC10 DNAJC15 DNAJC19 DNAJC3 DNAJC8 DNM1L DPM3 DPYSL2 DSTN DTWD1 DUT DYNC1H1 DYNC1I2 DYNC1LI2 DYNC2I1 DYNLRB1 DYNLT1 DYNLT3 EBF1 ECE1 ECI1 ECM2 ECRG4 EDNRA EEA1 EEF1D EFCAB14 EFEMP2 EFHD1 EFR3A EGFL6 EGFLAM EGR1 EHD2 EID1 EIF2AK2 EIF2B3 EIF2S3 EIF3K EIF4G3 EIF5B ELF2 ELOB ELOVL5 ELP5 EMC10 EMC2 EMC4 EMD EMP3 ENAH ENO2 ENPEP EPAS1 EPB41L1 EPB41L2 EPC1 EPHX1 EPN2 EPS8 ERCC1 ERGIC2 ERGIC3 ERH ERI3 ERLEC1 ERP44 ESAM ESD ESYT2 ETFB ETS1 EVA1B EVI5 EXOSC8 FAAP20 FABP4 FADS3 FAM114A1 FAM13C FAM162B FAM204A FAM241A FARP1 FAS FAT1 FAU FBLIM1 FBN1 FBXL3 FBXL5 FBXO32 FBXO7 FBXO9 FBXW2 FCGRT FERMT2 FGF7 FGFR1OP2 FHL1 FHL3 FHL5 FIBP FILIP1 FILIP1L FIS1 FKBP10 FKBP2 FKBP7 FKBP8 FLNA FLOT1 FLYWCH2 FMO3 FMOD FN1 FOS FOXP1 FOXS1 FRG1 FRMD3 FRZB FSTL1 FTH1 FTL FUCA2 FUNDC2 FXYD5 FXYD6 GADD45B GADD45GIP1 GAMT GAPDH GAS6 GBP1 GCC2 GEM GGT5 GGTA1 GINM1 GJA4 GJC1 GLG1 GLRX GLRX5 GLT8D2 GNAI2 GNAS GNB1 GNB4 GNG11 GOLIM4 GOLM2 GOLPH3 GOSR1 GPI GPM6B GPRC5C GPX1 GPX3 GPX4 GRHPR GSN GSTK1 GSTM4 GSTO1 GTF2A2 GTF2F1 GTF3A GTF3C6 GUCY1A1 GUCY1A2 GUCY1B1 GUSB H1-0 H2AJ H4C3 HADH HADHB HCFC1R1 HDDC2 HDLBP HES4 HEXB HEY2 HIBADH HIF1A HIGD1B HIKESHI HINT2 HIP1 HLA-B HLA-C HLA-F HM13 HMG20B HMGB1 HMGN2 HMGN3 HNMT HNRNPD HNRNPM HNRNPR HNRNPUL1 HOOK3 HP1BP3 HPF1 HRC HRH2 HSD17B11 HSDL2 HSP90B1 HSPA1B HSPA6 HSPB6 HTATSF1 HTRA1 HYI IAH1 IARS2 ICMT ID2 ID3 ID4 IDH3B IDH3G IDS IER5L IFI16 IFI27L2 IFI35 IFI6 IFIT3 IFITM1 IFITM2 IFITM3 IFNAR1 IFT20 IFT43 IFT52 IFT57 IGFBP4 IGFBP5 IGFBP7 IK IKBIP IL13RA1 IL6 IL6ST ILK IMMT IMPACT INAFM1 ING1 INPP4B IQGAP1 IRAG1 ISCA1 ISCU ISG15 ISLR ISYNA1 ITFG1 ITGA1 ITGA7 ITGAE ITGAV ITGB1 ITGB1BP1 ITGB5 ITIH5 ITM2C ITPRIPL2 JAG1 JAK1 JUN KANK2 KAT6B KCNAB1 KCNE4 KCNJ8 KCTD20 KDELR1 KDELR2 KHDRBS1 KIAA0040 KIAA1143 KIF5B KIFAP3 KITLG KLF2 KLF9 KLHL23 KMT2A KMT2C KMT2E KNOP1 KXD1 LAMA4 LAMA5 LAMB1 LAMB2 LAMC1 LAMTOR1 LAMTOR5 LAPTM4A LAPTM4B LARP7 LARS1 LBH LBR LDHB LDOC1 LEPROT LGALS1 LGALS3BP LGI4 LGMN LHFPL6 LIMS1 LITAF LMAN1 LMNA LMO4 LMOD1 LOXL2 LPP LRPAP1 LRPPRC LRRC17 LRRC32 LSM1 LSM10 LSM14A LSM2 LSM6 LTBP1 LUM LY6E MACF1 MAF1 MAGED1 MAGED2 MAGEH1 MALSU1 MAN1A2 MANBAL MAP1A MAP1B MAP1LC3A MAP3K20 MAP3K7CL MAP4 MAP4K4 MAP7D3 MAPKAP1 MAPRE2 MAT2B MBD4 MBNL1 MBNL2 MBTPS1 MCAM MCFD2 MCRIP1 MDK MEA1 MED13L MEF2A MEF2C MEF2D MESD METTL26 MFAP4 MFF MFGE8 MGLL MGMT MGP MGST3 MIA3 MICOS10 MICOS13 MID1IP1 MIER1 MLEC MLF2 MMP14 MOB1A MOB2 MOB4 MOCS1 MOCS2 MORF4L1 MPC1 MPG MPHOSPH8 MPRIP MPV17 MPZL1 MRFAP1 MRGPRF MRPL11 MRPL16 MRPL2 MRPL20 MRPL21 MRPL22 MRPL24 MRPL28 MRPL32 MRPL33 MRPL34 MRPL40 MRPL42 MRPL43 MRPL55 MRPS14 MRPS18B MRPS18C MRPS21 MRPS26 MRPS5 MRPS7 MSN MSRB2 MSRB3 MT-ATP6 MT-ATP8 MT-CO1 MT-CO3 MT-CYB MT-ND1 MT-ND2 MT-ND3 MT-ND4 MT-ND4L MT-ND5 MT1A MT1E MT1F MT1M MT2A MTHFD2 MTIF3 MTUS1 MUS81 MVB12A MXRA8 MYADM MYG1 MYH11 MYH9 MYL12A MYL6 MYL6B MYL9 MYLK MYO1B MYO1C NAA10 NAB1 NAP1L1 NARS1 NAXE NBDY NBEAL1 NBR1 NCKAP5 NCOR1 NDFIP1 NDN NDRG2 NDUFA1 NDUFA11 NDUFA12 NDUFA13 NDUFA2 NDUFA3 NDUFA5 NDUFA8 NDUFA9 NDUFAB1 NDUFAF2 NDUFAF3 NDUFB1 NDUFB10 NDUFB2 NDUFB4 NDUFB6 NDUFB7 NDUFB8 NDUFB9 NDUFC2 NDUFS1 NDUFS3 NDUFS4 NDUFS5 NDUFS6 NDUFS7 NDUFS8 NDUFV1 NDUFV3 NEMF NENF NES NET1 NEURL1B NEXN NFE2L1 NFIA NFIB NFIC NFIL3 NFU1 NIBAN1 NID1 NID2 NIPSNAP2 NKAP NMD3 NME3 NME4 NNMT NOL7 NONO NOSIP NOTCH3 NPNT NPTN NQO2 NR2F2 NR3C1 NRBP1 NREP NRGN NRP1 NSD3 NSMCE1 NSRP1 NT5C NT5C3B NT5DC1 NT5DC2 NTRK2 NUB1 NUBP2 NUCB1 NUCKS1 NUDC NUDT2 NUDT21 NUDT4 NUTF2 OAZ2 OCIAD1 OLFML1 OLFML2A OLFML2B OLFML3 OPTN OR51E1 OS9 OSBPL1A OSBPL8 OSBPL9 OSMR OSTC PAFAH1B1 PAIP1 PAIP2 PALLD PAM PARK7 PARM1 PARP1 PARVA PAWR PBRM1 PCBP2 PCGF5 PCM1 PCMTD1 PCNP PCOLCE PCYOX1 PDAP1 PDCD10 PDCD5 PDE1A PDE3A PDE5A PDGFA PDGFRB PDHA1 PDHB PDIA3 PDIA4 PDIA6 PDK4 PDLIM1 PDLIM2 PDLIM3 PDLIM5 PDLIM7 PDZD11 PEA15 PEAK1 PEBP1 PELO PEPD PFDN5 PFN1 PGF PGRMC1 PHAX PHB2 PHF14 PHF20 PHF20L1 PHF3 PHIP PHLDA1 PHLDB2 PHPT1 PICALM PIGT PIH1D1 PIN1 PIN4 PITPNB PJA2 PKIG PLAAT4 PLAC9 PLD3 PLEKHA4 PLN PLPP1 PLPP3 PLS3 PLXDC1 PMEPA1 PMP22 PNISR PNKD PNRC1 POLE4 POLR2C POLR2E POLR2F POLR2G POLR2I POLR2J POMP PPIB PPIE PPIG PPIL4 PPM1G PPP1CB PPP1R12A PPP1R12B PPP1R14A PPP1R18 PPP1R2 PPP1R7 PPP2R1A PPP2R5E PPT1 PQBP1 PRAF2 PRDX3 PRDX4 PRKAR1A PRKCSH PRKDC PRKG1 PRKRA PRMT2 PROCR PROS1 PRPF6 PRPF8 PRRC2B PRRX1 PRSS23 PRXL2C PSAP PSIP1 PSMA7 PSMB1 PSMB3 PSMB4 PSMB9 PSMC1 PSMC3 PSMD1 PSMD13 PSMD4 PSME1 PSME3IP1 PSMF1 PSMG2 PTEN PTK2 PTMA PTMS PTN PTP4A2 PTP4A3 PTPN11 PTPN12 PTPRA PTPRK PTTG1IP PUM1 PURA QKI R3HCC1 R3HDM2 RAB11B RAB13 RAB2A RAB31 RAB34 RAB5C RAB6A RABAC1 RABGAP1 RAD21 RAD23A RALY RAMP1 RANBP1 RAP1A RAP1B RARRES2 RASD1 RASGRP2 RASL11A RASL12 RB1CC1 RBBP4 RBBP7 RBCK1 RBFOX2 RBM17 RBM22 RBM3 RBM42 RBMS1 RBMS3 RBMX RBPJ RBPMS RBPMS2 RCAN2 RCN1 RCN2 RDX REEP3 RERG RERGL REST REX1BD RFC1 RGS16 RGS5 RHOA RHOBTB3 RHOC RHOQ RNASEH2C RNF130 RNF181 RNF5 RO60 ROCK1 ROCK2 ROMO1 RPAIN RPL10 RPL5 RPN1 RPS16 RPS19BP1 RPS26 RPS27L RRAD RRAGA RRAS RRBP1 RSBN1L RSF1 RSRC1 RSU1 RTF2 RTL8A RTL8C RUVBL2 RWDD1 S100A13 S100A4 S100A6 SASH1 SAT2 SAV1 SBDS SCAF11 SCAND1 SCARB2 SCN4B SCNM1 SCPEP1 SDC2 SDCBP SDF4 SDHA SDHB SDHC SDHD SEC11A SEC13 SEC22C SEC31A SEC61G SEC62 SEC63 SEL1L SELENBP1 SELENOF SELENOK SELENOM SELENOW SEM1 SEMA5A SENP6 SEPTIN11 SEPTIN4 SEPTIN7 SEPTIN8 SEPTIN9 SERINC1 SERINC3 SERPINB6 SERPINF1 SERPING1 SERPINH1 SERPINI1 SF3A1 SF3B2 SGCA SGCB SGCE SH3BGRL SH3KBP1 SH3PXD2A SHISA5 SHOC2 SIVA1 SKP1 SLC25A3 SLC25A36 SLC25A4 SLC25A6 SLC2A3 SLC39A1 SLC39A7 SLC40A1 SLC7A2 SLCO3A1 SLIRP SLIT3 SLMAP SMAD5 SMARCA1 SMARCA5 SMARCB1 SMARCC2 SMARCD3 SMC1A SMC3 SMIM10 SMIM10L1 SMIM12 SMIM3 SMIM30 SMIM7 SMOC2 SMTN SMU1 SNAPC2 SNAPIN SNCG SNF8 SNRNP200 SNRPB2 SNRPC SNX1 SNX17 SNX3 SNX6 SNX7 SOCS3 SOD1 SOD3 SON SORBS2 SORBS3 SORT1 SOX4 SP100 SP3 SPAG7 SPARC SPARCL1 SPART SPATS2L SPCS1 SPCS2 SPECC1 SPOP SPRY1 SPTBN1 SRI SRP14 SRP9 SSB SSBP1 SSBP2 SSPN SSR1 SSR2 SSR3 SSRP1 ST13 STAG1 STARD7 STAT6 STEAP4 STING1 STK38L STOM STX10 STX8 SUCLA2 SUCLG2 SULF1 SUMO2 SUMO3 SUPT16H SUPT4H1 SUPT5H SURF1 SVBP SVIL SYF2 SYNE1 SYNPO2 SYTL2 TACC1 TAGLN TAGLN2 TARS1 TAX1BP1 TBC1D1 TBCA TBCB TBL1X TBX2 TCEA1 TCEA2 TCEAL1 TCEAL3 TCEAL4 TCEAL8 TCEAL9 TCF25 TCF4 TCIM TERF1 TFPI TGFB1 TGFB1I1 TGFBI TGFBR2 TGOLN2 THBS1 THOC2 THRA THRAP3 THUMPD1 THY1 THYN1 TIA1 TIMM17B TIMMDC1 TIMP1 TIMP2 TIMP3 TINAGL1 TJP1 TLN1 TM2D1 TM9SF2 TM9SF3 TMCO1 TMED4 TMED7 TMEM106B TMEM109 TMEM120A TMEM126B TMEM14A TMEM14B TMEM14C TMEM165 TMEM176A TMEM176B TMEM18 TMEM205 TMEM219 TMEM230 TMEM242 TMEM248 TMEM256 TMEM258 TMEM263 TMEM47 TMEM50A TMEM9 TMEM98 TMF1 TMPO TMSB10 TMSB4X TNFRSF1A TNFSF12 TNRC6B TNS1 TOB2 TOMM7 TOR1AIP1 TPI1 TPM1 TPM2 TPM4 TPPP3 TPR TRAM1 TRAPPC1 TRAPPC2L TRIM44 TRIM8 TRIP11 TRIP6 TRMT112 TRPC6 TSC22D1 TSC22D3 TSEN34 TSPAN3 TSPAN4 TSR2 TSR3 TTC1 TTC3 TUBA1A TUBA1B TUBB TUFM TUSC1 TWF2 TWSG1 TXNIP U2SURP UACA UBA2 UBB UBE2A UBE2D2 UBE2E1 UBE2E2 UBE2G2 UBE2H UBE2J1 UBE2L6 UBE2V2 UBL5 UBLCP1 UBTF UBXN1 UFD1 UFL1 UFSP2 UGCG UGP2 UNC50 UQCC2 UQCC5 UQCR11 UQCRB UQCRQ URM1 UROD USE1 USP16 USP33 USP34 USP47 USP8 UTRN VAMP2 VAMP3 VAMP5 VASN VASP VCAN VCL VDAC3 VEGFA VIM VKORC1 VPS13C VPS13D VPS28 VSIR VSTM4 WASF2 WASHC3 WASL WBP11 WDR1 WDR45B WFDC1 WWTR1 XIAP XPO1 XRCC5 XRN2 YAP1 YBX1 YIF1A YIPF3 YIPF4 YWHAB YWHAQ ZBED11 ZBTB1 ZBTB20 ZBTB38 ZC3H13 ZC3H7B ZCCHC17 ZCRB1 ZEB1 ZEB2 ZFAND1 ZFHX3 ZFR ZFYVE21 ZKSCAN1 ZMYND11 ZNF148 ZNF22 ZNF24 ZNF428 ZNF580 ZNF638 ZNF644 ZNF664 ZNF703 ZNHIT1 ZRANB2 ZYX
